Gene lists read by software from the paper's tables and supplementary files (Rummagene). Names were converted to human gene symbols, whatever the organism studied; row order is not kept.

Genes (308): A4GALT ACTB ADGRE5 ADSS2 AGO2 AHNAK AIF1 ANXA1 ANXA2 ANXA4 ANXA5 ANXA6 AP1S2 APOE APOL6 ARF4 ARF5 ARHGAP30 ARHGDIB ARNT ASAH1 ATF4 ATOX1 ATP5F1C ATP6V0D1 ATP6V0E1 BCL7B BIN1 BLVRB BNIP3L BTG1 BUD23 BZW1 CACYBP CALR CAMK1 CASP1 CCDC12 CCNL1 CD14 CD3D CD3E CD7 CD74 CD86 CD93 CDK2AP2 CDKN1A CEP170 CFD CFP CHD1 CHMP4B CHST15 CITED2 CLEC2B CLIC1 CORO1A CSF1R CSNK1A1 CSRNP1 CST3 CSTB CTSB CTSD CTSS CXXC5 CYBA DAZAP1 DBNL DDX3X DDX5 DEDD2 DHRS3 DNAJA2 DNAJC25 DYNLL1 EHD1 EIF4EBP1 ELF4 ELOVL5 EMP3 ETS2 F13A1 FABP5 FCER1G FGD2 FGL2 FIS1 FN1 FOS FTH1 FTL FUOM FXYD5 FYB1 GABARAPL1 GABARAPL2 GADD45B GALNT11 GATAD2A GBP3 GCC2 GMFG GNA13 GNB2 GPX4 GRB2 GSTP1 GTF2B H2AC20 HBB HIF1A HNRNPA2B1 HNRNPAB HSBP1 HSPA5 HSPA8 IER3 IFI16 IFI27 IFI35 IFI6 IFNAR2 IFNGR2 IFT57 IGSF6 IL10RA INSIG1 IQSEC1 IRF8 ITGA5 KCTD10 KHDRBS1 KLF10 KLF3 KLF4 LAMP1 LAMTOR2 LAP3 LAPTM5 LGALS3 LIMD2 LITAF LTB LYZ MAFB MAP3K8 MATR3 MDH1 MEF2C MGST3 MIEF1 MKRN1 MNMIP1 MRPL33 MRPL41 MT-ATP8 MT-CO1 MT-CO2 MT-CYB MT-ND4 MT-ND4L MT-ND5 MT1E MT2A MTCH2 MYL12B MYL6 MYO1F MYO1G NAA50 NAPA NCF1 NDUFA2 NDUFB10 NDUFV2 NFKBIA NINJ1 NRIP1 NXPE3 OAZ1 OLFM1 OSM OST4 PARK7 PCGF5 PDIA3 PGK1 PID1 PIM3 PLAC8 PLBD1 PLEC PLEK PLEKHO2 PLIN2 PLXDC2 PM20D2 PPDPF PRCP PRDX3 PRELID1 PSMB7 PSME1 PTGES PTPN6 PTPRC PTPRCAP PVRIG PXN RAB32 RAC2 RAP1A RHOA RIOK3 RNASE4 RNASE6 RNF114 RNF144B RNF19B RPL22 RPL23A RPL24 RPL27 RPL38 RPL5 RPL6 RPL7 RPL8 RPS18 RPS19BP1 RPS21 RPS24 RPS27L RPS9 RRBP1 RUNX3 S100A10 S100A4 S100A8 SAMHD1 SAT1 SCAF11 SCN2A SDC2 SELPLG SERP1 SERPINB9 SERTAD1 SF1 SKAP2 SKIL SLA SLC25A3 SLC25A37 SLC29A1 SMAP2 SNRPD3 SOD1 SRGAP2 STAC3 STAT1 STING1 STK17A STX11 SYK TAF10 TAGLN2 TALDO1 TAPBP THBS1 THEMIS2 TIMP1 TLN1 TMBIM6 TMEM127 TMEM14B TMEM258 TNFAIP3 TNFRSF1A TNFRSF1B TNFSF12 TOP1 TPD52L2 TPI1 TRA2B TREM1 TSPO TUBB TXNIP TYROBP UBL5 UBXN4 VAT1 VEGFA VIM VSIR WAS WDR13 WFS1 WSB1 YPEL3 YWHAB ZEB2 ZFP36 ZNF581 ZNFX1
Column: jvi.01094-23-s0003.xlsx-classical_mono_markers_LC-Unnamed_1
Caption: viral rebound or increase in viral load in all four viremia controllers (Fig. 7; **Table S5**)  jvi.01094-23-s0005.xlsxAbsolute CD4 and CD8 T cell counts  Click here for additional data file

Genes (476): A4GALT ACAP2 ACTB ACTG1 ACTR3 ADA ADGRE5 ADIPOR1 ADIPOR2 AHNAK AIF1 AIM2 AKAP9 ANG ANKRD12 ANXA1 ANXA4 ANXA5 AOAH AP1S2 AP2B1 APOL6 ARHGAP30 ARHGDIB ARL2BP ARL6IP5 ARNT ARPC3 ARRB1 ARRB2 ASAH1 ATOX1 ATP2B4 ATP5F1B ATP6V0E1 ATP6V1B2 BCL7B BLVRB BNIP3L BRI3 BST2 BTG2 BTLA C5AR1 CACUL1 CAMTA1 CAP1 CAPN1 CAPN2 CAPZB CARD19 CARD9 CASP1 CASP3 CAST CBL CCDC107 CCND3 CCNI CCPG1 CCT3 CCT5 CCT6A CCT7 CD300C CD300H CD37 CD53 CD74 CDC37 CDC42SE2 CDKN1C CFP CHST12 CISD2 CKLF CLEC2B CLIC1 CMTM3 COMMD4 COPS2 COPS5 COPS6 CORO1A COX6B1 COX7A2 COXFA4 CPPED1 CSF1R CSRP1 CSTB CTNNBL1 CTSB CTSD CTSS CX3CR1 CXXC5 CYB5R3 CYBA CYRIA CYTH1 DAZAP1 DBNL DCTN3 DDB1 DDIT4 DDRGK1 DDX18 DDX46 DEDD2 DEF6 DELE1 DES DHRS1 DIAPH1 DIDO1 DNPEP DOK2 DPYSL2 DUSP1 DUSP5 DYNLL1 EAF2 EFHD2 EHD4 EIF3J EIF4EBP1 ELF4 ELK1 ELL ELOVL5 EP300 EPN1 EPS8 ERP29 ETFA EWSR1 EZR FABP5 FAM107B FAM50A FAM53B FCER1G FEM1C FERMT3 FES FGL2 FGR FKBP5 FLI1 FLNA FMNL1 FNBP1 FOS FTL FUOM FXYD5 G3BP1 GABARAPL2 GATAD2A GDI2 GGA2 GGNBP2 GHITM GLA GLIPR2 GMFG GNA13 GNA15 GNB2 GOLGA4 GPBAR1 GPS2 GPSM3 GPX4 GRAMD1A GRB2 GRK6 GSTP1 H2AC20 HAGH HBB HCK HCLS1 HDAC5 HEBP2 HIF1A HK1 HNMT HNRNPA2B1 HNRNPAB HNRNPC HNRNPL HSBP1 HSP90AA1 HSP90B1 HSPA8 HYPK ID2 IDO1 IFI16 IFI27 IFI30 IFI35 IFI6 IFNGR1 IFNGR2 IGFBP4 IGSF6 IKBIP IKBKG IL10RA IRF1 ISCU ISG20 ITGAL ITGAM ITGB2 JUNB KCTD5 KDM2B KGD4 KIFBP KLF13 KLF2 KLF3 KLF4 KRTCAP2 LAMTOR2 LAPTM5 LAT2 LCP1 LGMN LILRA1 LILRA2 LITAF LMO2 LPL LRRC25 LST1 LTA4H LTB LTV1 LYN MAD2L2 MAP3K7 MBNL1 MCL1 MDM2 MED25 MEF2C MGST3 MID1IP1 MIF MKRN1 MORF4L1 MRPL33 MS4A7 MSN MT-ATP8 MT-CYB MT-ND4L MT-ND5 MT2A MTCH2 MTHFD2 MVP MX1 MX2 MYL12B MYL6 MYO1F MYO1G NAGK NCF1 NCKAP1L NCOA3 NDUFA8 NDUFB3 NDUFC2 NDUFV2 NINJ1 NR4A1 NRIP1 NT5DC1 NUCLEOLIN NUDC OAZ1 OSGEP OST4 OSTF1 PAK1 PAK2 PARK7 PARVG PBXIP1 PCBP1 PCMT1 PDCD11 PDK4 PEA15 PECAM1 PFDN6 PFN1 PGK1 PIH1D1 PIK3R1 PILRA PIN4 PLA2G15 PLBD1 PLEK PLIN2 PLP2 PNN PNRC2 POLD4 POLR2F POU2F2 PPIH PPT1 PRCP PRDX3 PRKAR1A PRR13 PSAP PSENEN PSMA5 PSMA6 PSMA7 PSMB8 PSMB9 PSMC3 PSMC5 PSMD6 PSMD8 PTGER4 PTGES3 PTP4A2 PTPN6 PTPRC PTTG1IP PVRIG PXN PYCARD PYGB RAB10 RAB4A RAC2 RALBP1 RALY RARA RASSF5 RBPJ RGS18 RHOB RIPOR1 RIPOR2 RNASE4 RNASE6 RNASEH2B RNASET2 RNF114 RNF144B RNF145 RNF167 RNF19B RNPEPL1 RPL22L1 RPL23A RPL27 RPL3 RPL38 RPL39 RPLP1 RPS12 RPS18 RPS28 RPS29 RPS9 RRAS RRBP1 RSL24D1 RTF1 RUFY1 RUNX3 S100A10 S100A4 S100A6 S100P SAMHD1 SAP18 SBF2 SDF4 SEC14L1 SELENOH SELPLG SEMA4A SERP1 SERPINB1 SF3B2 SF3B6 SH3BGRL SH3BP5 SKAP2 SLC11A1 SLC15A3 SLC39A1 SLC44A2 SLTM SLX1A SMAP2 SNRPD3 SNX10 SOD1 SP100 SP140 SPCS2 SPCS3 SPN SRGN SSH2 STAC3 STAT1 STAT6 STIP1 STX11 SUB1 SUCLG1 TACC1 TAF10 TAGLN2 TAOK3 TAPBP TGFB1 TGFBR2 THEMIS2 TLN1 TM9SF2 TMBIM6 TMCO1 TMEM14B TMEM258 TNF TNFRSF1B TNFRSF21 TNFSF12 TNFSF13B TNNI2 TOMM20 TPI1 TRAPPC3 TSPAN14 TUBB2B TXNIP TYROBP UBE2J1 UBL5 UBL7 UBXN4 UCP2 UNC93B1 UQCRQ USO1 VAPB VASP VAT1 VCAN VIM WAS YWHAB YWHAE ZC3H13 ZFR ZNF581 ZYX
Column: jvi.01094-23-s0003.xlsx-intermediate_mono_markers_LC-Unnamed_1
Caption: viral rebound or increase in viral load in all four viremia controllers (Fig. 7; **Table S5**)  jvi.01094-23-s0005.xlsxAbsolute CD4 and CD8 T cell counts  Click here for additional data file

Genes (463): A4GALT ACTB ACTG1 ADIPOR2 AGO2 AHNAK AIF1 ALOX5AP ANKRD10 ANKRD11 ANKRD12 ANP32B ANXA1 ANXA4 ANXA5 ANXA6 AP1S2 ARF4 ARGLU1 ARHGAP27 ARHGDIB ARL2BP ARPC3 ARPC5L ATG3 ATP5F1C ATP5F1E ATP5IF1 ATP5PB ATP6V0E1 ATP6V1G1 BATF3 BCL7B BIRC6 C5AR1 CA9 CACYBP CALCRL CAMP CAP1 CAPG CAPN2 CASP1 CCDC50 CCDC88A CCDC88C CCNI CCNL1 CD1B CD1C CD37 CD48 CD58 CD63 CD74 CD83 CD86 CD93 CDC42SE1 CDC42SE2 CDKN1A CEP170 CFDP1 CFP CHD1 CHMP4B CITED2 CKS2 CLINT1 CLTA CNIH4 CNN2 COPE COPS8 CORO1A COTL1 COX6B1 COXFA4L3 CPVL CRIP1 CSK CSNK1A1 CSNK2B CSRNP1 CSRP1 CST3 CSTB CTSC CTSH CTSS CTSZ CXCL16 CXCR4 CXXC5 CYBA CYP27A1 CYRIB DBNL DDT DDX17 DDX3X DDX5 DEDD2 DELE1 DOCK8 DPH2 DSTN DUSP2 DYNLL1 EGR1 EIF4G2 ELF4 ELK3 ELOVL5 EMILIN2 EMP3 EPC1 ERCC6 ETV3 EWSR1 FAM107B FAR1 FBL FCER1A FCER1G FCN1 FES FGD2 FGL2 FGR FIS1 FKBP1A FLOT1 FLT3 FMC1-LUC7L2 FMNL1 FN1 FOS FOSB FTL FUOM GAB2 GABARAPL1 GABARAPL2 GADD45B GALK1 GALNS GALNT11 GAS7 GATAD2A GDI2 GHITM GLTP GNA13 GNA15 GNB2 GOLGA4 GPBAR1 GPR107 GPR132 GPR183 GPX4 GRB2 GRN GSN GSTP1 GTF2B H1-4 H2AZ1 HBEGF HBS1L HIF1A HIGD2A HMOX2 HNRNPA1 HNRNPA2B1 HNRNPUL1 HPS1 HSPA8 HSPA9 IAH1 ID2 IER3 IFI16 IFI27L2 IFI6 IFNGR1 IFNGR2 IGSF6 IL10RA IL16 IL1B IL1R2 ILK IMPA2 INSIG1 IREB2 IRF5 IRF9 ITGA5 ITGAV ITSN2 JAML JARID2 JMJD1C JUNB KCNAB2 KIFBP KLF10 KLF4 LAGE3 LAMTOR2 LAMTOR4 LAPTM5 LCOR LDHA LDLR LGALS3 LGMN LILRA3 LIMD2 LPGAT1 LSM14A LSP1 LY86 MACROH2A1 MAFF MAP3K8 MAP4K1 MAPK1IP1L MARCKSL1 MATR3 MBP MDH1 MED25 MESD MGLL MGST3 MIEF1 MORF4L1 MPEG1 MRPL41 MS4A6A MS4A7 MSMO1 MT-ATP8 MT-CO1 MT-CO2 MT-CO3 MT-CYB MT-ND2 MT-ND4 MT-ND4L MT-ND5 MT1E MT2A MTHFD1L MYL12B MYL6 MYLIP NAP1L4 NCOA3 NDUFB10 NDUFB11 NDUFS8 NDUFV2 NET1 NFKBIA NIBAN1 NIPBL NOTCH2 NR3C1 NR4A1 NR4A2 NRIP1 NUDT8 NUFIP2 OAZ1 OSM OSTF1 OXR1 P2RY8 PAK1 PAK2 PARK7 PCBP1 PCYOX1 PEA15 PEBP1 PELI1 PHIP PHLDA2 PID1 PIK3CG PKN2 PLA2G7 PLAC8 PLBD1 PLD4 PLEK PLEKHO1 PLIN2 PLXDC2 PPIA PRCP PRDX1 PRDX3 PRDX6 PRPF40A PRR13 PSMA5 PSMB10 PSMB6 PSMB8 PSMB9 PTP4A2 PTPN6 PVRIG PZP RAB1A RAB2A RAB32 RAC2 RAP1A RAPH1 RASGEF1B RBM47 RDH5 RGCC RGS1 RGS19 RGS2 RHEB RHOA RNASE6 RNASEH2B RNASET2 RNF114 RNF126 RNF149 RNF213 RNF7 RNPEPL1 ROCK1 RPL23A RPL27 RPL3 RPL38 RPS18 RPS5 RPS6 RPS6KA4 RUNX1 RUNX3 S100A10 S100A4 SAMHD1 SAP30BP SAT1 SCAF11 SCARB1 SDC2 SDHB SEC11A SEC14L1 SEC61B SELL SELPLG SEMA4A SEMA4D SEPTIN11 SERP1 SERPINB9 SF1 SF3B1 SKAP2 SLAMF7 SLC25A37 SLC38A1 SLC6A6 SMAP2 SNRPA1 SNX3 SPCS1 SREK1 SRGN SRRM1 SRRM2 SRSF2 SRSF4 STAC3 STAT1 STX11 SYNCRIP SYNGR2 SZRD1 TAF10 TAGAP TAGLN2 TALDO1 TAPBP TAX1BP1 TCIRG1 TGFB1 THBD THEMIS2 TIMM17A TKT TLN1 TM9SF3 TMBIM6 TMED9 TMEM109 TMEM127 TMEM131L TMEM14B TMEM258 TMOD3 TMX4 TNFRSF1B TNFSF13B TOP1 TPD52L2 TPI1 TRA2B TREM1 TRIM25 TRPC4AP TSC22D3 TUBB TUBB6 TUT4 UBAP1 UBE2N UBE2S UBL5 USP3 UTRN UVRAG VAMP8 VAT1 VCAN VIM VPS13C VSIR WAS WDR13 WSB1 YPEL3 YWHAB YWHAZ ZBTB43 ZC3H10 ZC3H7A ZFP36 ZFR ZMIZ1 ZNF267 ZNF292 ZNF385A ZNF43 ZNFX1 ZNHIT1
Column: jvi.01094-23-s0003.xlsx-mdc_LC-Unnamed_1
Caption: viral rebound or increase in viral load in all four viremia controllers (Fig. 7; **Table S5**)  jvi.01094-23-s0005.xlsxAbsolute CD4 and CD8 T cell counts  Click here for additional data file

Genes (209): ACAP2 ACTB ACTG1 ANKRD12 ANXA6 ARGLU1 ARHGAP30 ARHGAP9 ARHGDIB ARPC3 ATP5F1D ATP5F1E BCAP31 BRD7 BST2 CALR CAP1 CAPG CAPZB CASP8 CCNI CD3D CD3E CD44 CD52 CD63 CD7 CD81 CD83 CD8A CEMIP2 CFDP1 CFL1 CHIC2 CLIC1 CNN2 COMMD6 CORO1A COTL1 COX5B CRIP1 CSNK1A1 CST7 CTDSPL2 CTSA CXCR4 CYBA CYTIP DBI DDI2 EEF1A1 ELOA EML4 EMP3 ENO1 ETS1 EVL FAU FCER1G FCMR FLNA FYB1 GABARAP GAPDH GCC2 GCN1 GMFG GPBAR1 GPSM3 GPX4 GSTP1 GZMB GZMK HBB HCST HERPUD1 HNRNPA2B1 HNRNPDL HNRNPUL1 HOPX HSP90AA1 HSPA8 HSPH1 ICAM2 IL2RB IL2RG IL7R ITGB2 KIFBP KLF2 KMT2E KRTCAP2 LCP1 LIMD2 LPIN1 LSP1 LTB MATR3 MEF2C MGST3 MSN MT-ATP6 MT-ATP8 MT-CO1 MT-CO2 MT-CO3 MT-CYB MT-ND4 MT-ND4L MT-ND5 MT-ND6 MYL12B MYL6 NFKBIA NKG7 NSA2 NUDT3 OAZ1 OGA PAK2 PCBP1 PFN1 PHC3 PIK3CG PIK3R1 PPIA PPM1J PPP1CA PRP4K PRR13 PRRC2C PSME2 PTPRC PTPRCAP RAC2 RACK1 RBM38 RBM39 RIPOR2 RNF149 RNF167 RNF4 RPL10 RPL13A RPL18 RPL19 RPL22 RPL23 RPL23A RPL24 RPL32 RPL35 RPL38 RPL5 RPL6 RPL7 RPL7A RPL8 RPLP2 RPS13 RPS14 RPS2 RPS21 RPS24 RPS29 RPS3 RPS3A RPS4X RPS4Y1 RPS7 RPS8 S100A10 S100A4 SAMHD1 SARAF SCN2A SELENOH SELL SHISA5 SKIL SLC29A1 SLC38A1 SPN SYTL3 TAF10 TAF1D TAGLN2 TESC TGFBR2 THY1 TLN1 TMEM258 TMSB10 TNFAIP3 TPI1 TPM3 TRA2B TRPM7 TXNIP TYROBP UBA52 UBB UCP2 VASP YPEL3 YWHAB ZAP70 ZC3H10 ZC3H7A
Column: jvi.01094-23-s0003.xlsx-NK_LC-Unnamed_1
Caption: viral rebound or increase in viral load in all four viremia controllers (Fig. 7; **Table S5**)  jvi.01094-23-s0005.xlsxAbsolute CD4 and CD8 T cell counts  Click here for additional data file

Genes (274): A4GALT ACAD10 ACTB ADGRE5 ADSS2 AHNAK AIF1 AKR1A1 ALDH1A1 ANKRD12 ANXA1 ANXA11 ANXA2 ANXA5 AP1S2 APOBEC3A APOE ARF5 ARHGDIB ASAH1 ATF4 ATOX1 ATP6V0D1 ATP6V0E1 BCL2A1 BIN1 BST2 BTG1 BTG2 BZW1 CALR CASP1 CASP3 CCL2 CCL3 CCL4L1 CD14 CD274 CD44 CD74 CD83 CFP CHMP4B CHST15 CITED2 CORO1A COTL1 COX17 COXFA4L3 CPVL CSF1R CSRNP1 CST3 CSTB CTSB CTSC CTSD CTSH CTSS CXCL10 CXCL3 CXCL8 CXXC5 CYBA DAZAP1 DDX3X DDX5 DEDD2 DUSP2 DYNLL1 ELF4 ETS2 ETV3 FABP5 FAM107B FCER1G FCN1 FGD2 FGL2 FIS1 FN1 FOS FTL FUOM FYB1 G0S2 GABARAPL2 GADD45B GALNT11 GAS7 GATAD2A GBP3 GLRX5 GPX4 GRB2 GSTP1 GTF2B H1-4 HBB HIF1A HNRNPA2B1 HSBP1 HSD17B4 HSP90AA1 HSPA5 HSPA8 HYPK ICAM1 ID2 IDO1 IER3 IFI16 IFI27 IFI30 IFI35 IFIT1 IFIT2 IFIT3 IFNGR1 IGSF6 IL1B IL1RN IL6 INSIG1 ISG15 ISG20 JUN KLF3 KLF6 KLF9 LAPTM5 LCP1 LIMD2 LYN LYZ MARCKS MATR3 MEF2C MGST3 MPEG1 MS4A6A MT1E MT2A MTCH2 MYL12B MYL6 NCF1 NDUFA2 NFKB1 NFKBIA NINJ1 NLRP3 NRIP1 NXPE3 OAZ1 OSM PAK1IP1 PANX1 PARK7 PDE4B PELI1 PER1 PGD PGK1 PID1 PIK3AP1 PIM3 PLAAT4 PLAUR PLEC PLEK PLEKHO2 PLXDC2 PM20D2 PMAIP1 PPDPF PPIA PPP1R15A PRCP PRDX3 PRELID1 PSMB10 PSMB8 PSMB9 PSME1 PSME2 PTGER2 PTGER4 PTPRCAP PTX3 PVRIG PXN RAC2 RALGAPA2 RAP1A RCSD1 REL RHOA RIOK3 RIPK2 RNASE6 RNF114 RNF130 RPL22 RPL23A RPL35 RPL5 RPL8 RPS18 RPS21 RPS24 RPS4X RPS4Y1 RPS6 RPS9 RRBP1 RSL24D1 RUNX3 S100A10 S100A4 S100A8 S100A9 SAMHD1 SAT1 SCAF11 SDC2 SEC14L1 SERPINA1 SF1 SGK1 SKAP2 SLC25A6 SLC29A1 SLC39A8 SOD2 SQSTM1 SRGN STAC3 STAT1 SYF2 TAF10 TAGLN2 TALDO1 THBD THBS1 TIPARP TMBIM6 TMEM127 TMEM14B TNF TNFAIP3 TNFRSF1A TNIP1 TOP1 TPI1 TSPO TUBB TXNIP TXNRD1 TYROBP UBE2D1 UBL5 UBXN4 VAT1 VEGFA VIM WDR13 WSB1 WTAP YPEL3 YWHAB YWHAZ ZEB2 ZNF581
Column: jvi.01094-23-s0004.xlsx-classical_mono_EC_vs_LC-Unnamed_1
Caption: viral rebound or increase in viral load in all four viremia controllers (Fig. 7; **Table S5**)  jvi.01094-23-s0005.xlsxAbsolute CD4 and CD8 T cell counts  Click here for additional data file

Genes (308): A4GALT ACAD10 ACTB ACTG1 ACTR3 ADA ADGRE5 AHNAK AIF1 AIM2 AKAP9 ANKRD12 ANXA1 ANXA11 ANXA4 ANXA5 AP1S2 APOL2 ARHGAP30 ARHGDIB ARPC3 ARRB2 ASAH1 ATOX1 ATP2B4 ATP5F1E ATP5IF1 ATP6V0E1 BCL2A1 BLVRB BST2 BTG2 C1QB C5AR1 CAP1 CAPG CAPN1 CAPN2 CAPZB CASP1 CASP12 CASP3 CCPG1 CCT3 CCT5 CD163 CD37 CD44 CD53 CD74 CD81 CDKN1C CFP CKLF CLIC1 CNDP1 COMMD4 COX6B1 COX7A2 CRLF3 CSF1R CSTB CTSB CTSS CXCL10 CYBA CYTH1 DAZAP1 DBNL DDX3X DEDD2 DELE1 DES DNPEP DOK2 DUSP5 EEF1A1 EIF5 ELOA EMP3 EZR FABP5 FAM107B FAM53B FCER1G FEM1C FERMT3 FGR FKBP5 FMNL1 FOS FOXO3 FTL FXYD5 GCC2 GDI2 GGNBP2 GLIPR2 GMFG GNA15 GNB2 GPBAR1 GPSM3 GRB2 GRK6 GSTP1 HAGH HBB HCK HCLS1 HEBP2 HERPUD1 HIF1A HNRNPA2B1 HSBP1 HSP90AA1 HSPA8 HYPK IDO1 IFI16 IFI27 IFI30 IFI35 IFI6 IFNGR1 IFNGR2 IGSF6 IL10RA IRF1 IRF8 ISCU ISG20 ITGB2 ITM2B JUNB KCTD5 KDM2B KLF13 KLF9 KRTCAP2 LAIR1 LAPTM5 LAT2 LCP1 LGALS3 LGALS3BP LGMN LILRA1 LILRA2 LPL LSP1 LST1 LTA4H LYN MAD2L2 MATR3 MCL1 MDM2 MGST3 MIF MS4A7 MSN MT-ATP6 MT-CO2 MT-CO3 MT-ND2 MT1E MT2A MTCH2 MTHFD2 MVP MX1 MYL12B MYL6 MYO1F NAGA NCF1 NCKAP1L NCOA3 NDUFA8 NDUFC2 NRIP1 NUCLEOLIN OAZ1 OSTF1 PAK2 PARK7 PARVG PCBP1 PDK4 PECAM1 PER1 PFN1 PGD PGK1 PIH1D1 PIK3R1 PILRA PIN4 PLA2G4C PLAAT4 PLEK PLP2 PMP22 PNRC2 POU2F2 PPIA PRCP PRDX5 PRR13 PSENEN PSMB10 PSMB8 PSMB9 PSME2 PTPN6 PTPRC PTTG1IP PVRIG PYCARD PYGB RAB10 RAC2 RALY RAMP2 RBM39 RIPOR1 RIPOR2 RNASE6 RNASEH2B RNF144B RNF145 RNF167 RPL13 RPL22 RPL32 RPL37A RPL38 RPL5 RPL7A RPLP2 RPS21 RPS24 RPS29 RRBP1 RTF1 S100A10 S100A4 S100A6 S100P SAMHD1 SCARB2 SCN2A SEC14L1 SELENOH SERPINB1 SERPINB9 SHISA5 SKAP2 SLC31A2 SMAP2 SNRPA1 SNX10 SOD1 SON SP100 SPCS3 SPN SQSTM1 SRGN SRP14 SSH2 STAC3 STAT1 STK17A STX11 TAGLN2 TALDO1 TMEM14B TMEM258 TNFRSF1B TNFSF13B TPI1 TSC22D4 TSPAN14 TUBB TXNIP TYROBP UBE2J1 UBL5 UNC93B1 VASP VAT1 VIM VSIR WAS YPEL2 YWHAB YWHAH ZBTB16 ZBTB7A ZC3H10 ZC3H7A ZEB2 ZFP36 ZNF581 ZNFX1 ZYX
Column: jvi.01094-23-s0004.xlsx-intermediate_mono_EC_vs_LC-Unnamed_1
Caption: viral rebound or increase in viral load in all four viremia controllers (Fig. 7; **Table S5**)  jvi.01094-23-s0005.xlsxAbsolute CD4 and CD8 T cell counts  Click here for additional data file

Genes (387): A4GALT ACO2 ACTB ACTG1 ACTN1 ACTR2 AHNAK AIF1 AKR1A1 AKR1B1 ALOX5AP ANAPC11 ANKRD12 ANXA1 ANXA4 ANXA5 AP1S2 AP2M1 AP2S1 ARF4 ARFGAP3 ARHGDIB ARPC3 ARPC5L ATF3 ATF7IP2 ATG3 ATOX1 ATP1B3 ATP5F1C ATP5IF1 ATP5MC1 ATP5PB ATP6V0E1 ATP6V1G1 BCL7B BST2 BTG1 BTG2 BZW1 C1QBP CA9 CACYBP CALCRL CAPG CAPN2 CASP1 CCDC107 CCDC50 CCDC6 CCDC88A CCL4L1 CD164 CD1B CD1C CD37 CD63 CD74 CD83 CD86 CDC42SE1 CDC42SE2 CDKN1A CEBPD CFD CFDP1 CFP CHD1 CHMP4B CIAO2B CITED2 CKS2 CLDND1 CLEC2B CLTA CNIH4 CNPY3 COPE CORO1A CORO1B COTL1 COX6B1 COXFA4L3 CPVL CRIP1 CSK CSNK1A1 CSNK2B CSRP1 CST3 CSTB CTSC CTSH CTSS CTSZ CXCL16 CXXC5 CYB561A3 CYBA CYRIB CZIB DAZAP2 DBNL DDX17 DDX3X DDX5 DPH2 DUSP2 DYNLL1 EEF2 EGR1 EIF2AK4 EIF3G EIF4G2 EMP3 ENY2 EP300 ERP29 ETF1 ETS2 ETV3 ETV6 FAM107B FBL FBXO34 FCER1A FCER1G FCN1 FES FGD2 FGL2 FGR FIS1 FKBP1A FKBP2 FLOT1 FLT3 FN1 FOS FTL FUOM GAB2 GABARAP GABARAPL2 GADD45B GAPDH GATAD2A GDI2 GHITM GLTP GNA15 GNB2 GPBAR1 GPBP1 GPR183 GPX4 GRN GSTP1 GZMB H1-4 H2AZ1 HBB HBEGF HCLS1 HERPUD1 HIF1A HMOX2 HNRNPA1 HSP90B1 HSPA5 HSPA8 HSPA9 ID2 IER3 IFI16 IFI27L2 IFNGR2 IGFBP7 IGSF6 IL10RA IL16 IL1B INSIG1 IRF7 ITGB2 ITGB7 JARID2 JTB JUNB KLF4 KMT2E LAGE3 LAMTOR2 LAMTOR4 LAPTM5 LILRA3 LIMD2 LPGAT1 LSP1 LY86 MACROH2A1 MAFF MAP4K1 MAP7D1 MAPK1IP1L MATR3 MDH1 MED25 MESD MGLL MGST3 MLF2 MORF4L1 MRPL41 MS4A6A MS4A7 MT-CO1 MT-CO2 MT-ND2 MT-ND4 MT-ND4L MT1E MVP MYL12B MYL6 NANS NAP1L4 NCKAP1L NCOA3 NDUFA2 NDUFB10 NDUFB11 NDUFS7 NDUFS8 NDUFV2 NIBAN1 NOTCH2 NR4A1 NRIP1 NUDT8 OAZ1 OLA1 OSTF1 PAK1 PARK7 PCBP1 PEA15 PEBP1 PER1 PHLDA2 PID1 PLAC8 PLBD1 PLEK PLEKHO1 PLIN2 PLXDC2 PM20D2 PPIA PPM1J PPP1CA PPP1R14A PRCP PRPF40A PRR13 PSAP PSMB10 PSMB6 PSMB9 PSMD6 PSME2 PTPN6 PTPN9 PVRIG RAB11A RAB2A RAB32 RAB8B RABAC1 RAC2 RAP1A RBM39 RDH5 RGCC RGS1 RGS19 RHEB RHOA RHOG RNASE6 RNASEH2B RNASET2 RNF126 RNPEPL1 ROCK1 RPL23A RPL27 RPL3 RPL35 RPS16 RPS18 RPS20 RPS4Y1 RPS5 RUNX2 RUNX3 S100A10 S100A4 SAMHD1 SAP30BP SAT1 SCAF11 SCARB1 SCN2A SDC2 SDHB SELENOH SELL SELPLG SEMA4D SERP1 SERPINB9 SF1 SF3B1 SFPQ SKAP2 SLC38A1 SMAP2 SNRPA1 SNX3 SON SRGN SRSF2 STX11 SURF4 SYNCRIP SYNGR2 TAF10 TAGLN2 TALDO1 TAX1BP1 THEMIS2 TIMM17A TIPARP TKT TLN1 TMBIM6 TMEM109 TMEM14B TMEM258 TMOD3 TMSB10 TNFAIP3 TNFRSF1B TOMM20 TPI1 TRA2B TSC22D3 TSPO TUBB TUFM TXNIP UBE2N UBE2S UBL5 UCP2 UNC93B1 UQCRC1 VAMP8 VCP VIM VPS13C VSIR WAS WDR83OS WSB1 WTAP YPEL3 YWHAB YWHAG YWHAZ ZBTB43 ZC3H7A ZFP36 ZNF385A ZNFX1 ZNHIT1
Column: jvi.01094-23-s0004.xlsx-mdc_EC_vs_LC-Unnamed_1
Caption: viral rebound or increase in viral load in all four viremia controllers (Fig. 7; **Table S5**)  jvi.01094-23-s0005.xlsxAbsolute CD4 and CD8 T cell counts  Click here for additional data file

Genes (191): ACTB ACTG1 ADD3 ANKRD12 ANXA1 ANXA6 AP2M1 ARHGAP45 ARHGDIB ARL6IP5 ATP5F1E B2M BIN2 CALR CAPG CASP8 CCNI CCR7 CCSER2 CD3D CD3E CD3G CD52 CDC25B CDC42SE2 CEMIP2 CFL1 CHD3 CIB1 CNBP CNN2 COPRS CORO1A COTL1 CRIP1 CXCR4 CYBA DAD1 DDX24 DUSP1 DYNLT1 EEF1G ELL2 ELOA ENO1 EVL EZR FCMR FKBP5 FLNA FNBP1 FTH1 FYB1 GALNS GAPDH GCC2 GLG1 GMFG GPBAR1 GPSM3 GPX4 GSTK1 GSTP1 GTF2B HBB HBP1 HNRNPA1 HNRNPA2B1 HNRNPC HNRNPDL HNRNPUL1 HSPA8 HSPH1 ICOS ID2 IFI16 IL10RA IL2RG IPCEF1 IRF1 ITGB2 JUN KMT2E KRAS LMBR1 LSP1 LTB MARCKSL1 MATR3 MIF MPP7 MT-ATP6 MT-ATP8 MT-CO1 MT-CO2 MT-CO3 MT-ND4L MT-ND5 MYH9 NINJ1 NRIP1 OAZ1 OST4 PCBP1 PER1 PFN1 PHC3 PPDPF PPP1CA PRDX6 PRRC2C PSMA2 PSME1 PSME2 PTPRC PTPRCAP RAC2 RACK1 RAP1B RBM38 RBM39 RDH5 RELL1 RIPOR2 RNF149 RNF167 RNMT RPL10 RPL13 RPL13A RPL18 RPL19 RPL22 RPL23A RPL28 RPL32 RPL35 RPL38 RPL5 RPL7 RPL7A RPLP2 RPS14 RPS2 RPS20 RPS21 RPS24 RPS29 RPS4Y1 S100A10 S1PR1 SCN2A SELL SEPTIN6 SEPTIN9 SERINC1 SFRP5 SHISA5 SKIL SLC25A43 SLC29A1 SMAP2 SNRPD2 SOX4 SRSF11 SSH2 SUCLG2 SYTL3 TAF1D TAGLN2 TALDO1 TCF7 TESC TLE2 TLN1 TMEM127 TMEM258 TMEM59L TMSB10 TPI1 TRA2B TUBB TXNIP UBB VSIR YIPF5 YWHAB ZC3H10 ZC3H7A ZEB1 ZZEF1
Column: jvi.01094-23-s0004.xlsx-naivecd4_EC_vs_LC-Unnamed_1
Caption: viral rebound or increase in viral load in all four viremia controllers (Fig. 7; **Table S5**)  jvi.01094-23-s0005.xlsxAbsolute CD4 and CD8 T cell counts  Click here for additional data file

Genes (230): ABLIM1 ACTB ACTG1 ADD3 ANAPC11 ANXA6 AP2M1 ARF1 ARHGAP45 ARHGDIB ARL6IP5 ARPC3 ARPC5L ARRB2 ATG12 ATP5F1E B2M BCL2 BIN2 CA6 CALM3 CALR CAPG CAPZB CARD19 CASP8 CCR7 CCSER2 CD3D CD3E CD3G CD52 CD7 CD81 CD8A CDC25B CDC42SE2 CEMIP2 CFL1 CHD3 CIB1 CNBP CNN2 COPRS CORO1A COTL1 CRIP1 CRYBG1 CSK CTSW CXCR4 CYBA DDX24 DYNLT1 ELL2 ENO1 EVL EZR FCMR FKBP1A FKBP5 FLNA FTH1 FYB1 GABARAPL2 GALNS GAPDH GCC2 GIMAP7 GLG1 GMFG GPBAR1 GPSM3 GPX4 GSTK1 GSTM4 GSTP1 GTF2B GZMM H2AZ1 HBB HBP1 HCST HNRNPA1 HNRNPA2B1 HNRNPC HNRNPUL1 HSPA8 HSPH1 ID2 IFI16 IL2RG IL7R IREB2 ITGB2 KLF2 KMT2E KRAS LMBR1 LSM7 LSP1 LTB MARCKSL1 MATR3 MBD3 MBNL1 METTL26 MIF MMD MPP7 MT-ATP6 MT-ATP8 MT-CO1 MT-CO2 MT-CO3 MT-ND2 MT-ND4 MT-ND4L MT-ND5 MT-ND6 MYH9 NDUFS7 NDUFV2 NHP2 NRIP1 OAZ1 OST4 PCBP1 PCED1B PER1 PFN1 PHB1 PHC3 PLAAT4 PLSCR3 PPIA PPP1CA PPP3CC PRDX2 PRDX6 PRRC2C PSMA2 PSME2 PTPRC PTPRCAP RAC2 RAP1B RASA2 RBM38 RBM39 RDH5 RELL1 RGS10 RNASEH2C RNF114 RNF149 RNF167 RPL10 RPL13A RPL19 RPL22 RPL22L1 RPL23A RPL3 RPL32 RPL35 RPL36AL RPL38 RPL7 RPLP2 RPS18 RPS2 RPS20 RPS21 RPS24 RPS29 RPS4Y1 S100A10 S100A6 SCN2A SEC62 SELL SEPTIN9 SERINC1 SFPQ SFRP5 SH3BP1 SHISA5 SKIL SLC25A43 SLC29A1 SMAP2 SNRPD2 SOX4 SRM SRSF11 SSH2 ST3GAL1 SUCLG2 SYTL3 TAF1D TAGLN2 TALDO1 TCF7 TGFBR2 TLN1 TMEM127 TMEM258 TMEM50A TMEM59L TMSB10 TNFAIP3 TNKS2 TPI1 TRAF3IP3 TSC22D3 TUBB TXNIP UBB UBXN7 UCP2 UQCRC1 VSIR WAS YIPF5 YWHAB ZC3H10 ZC3H7A ZEB1 ZFP36L2
Column: jvi.01094-23-s0004.xlsx-naivecd8_EC_vs_LC-Unnamed_1
Caption: viral rebound or increase in viral load in all four viremia controllers (Fig. 7; **Table S5**)  jvi.01094-23-s0005.xlsxAbsolute CD4 and CD8 T cell counts  Click here for additional data file

Genes (194): ACTB ACTG1 ADD3 ANKRD12 ANP32B ANXA1 ANXA6 AP2M1 ARHGAP45 ARHGDIB ARL6IP5 ATP5F1D ATP5F1E ATP5MC2 B2M BIN2 CALR CAPG CCNI CCR7 CCSER2 CD37 CD3D CD3E CD3G CD52 CDC25B CEMIP2 CFL1 CHD3 CIB1 CNBP CNN2 COPRS CORO1A COTL1 CRIP1 CXCR4 CYBA DDX24 DUSP1 DYNLT1 EEF1G ELL2 ELOA ENO1 EVL EZR FAU FKBP5 FLNA FOS FTH1 FYB1 GALNS GAPDH GCC2 GCN1 GMFG GPBAR1 GPSM3 GPX4 GSTP1 GTF2B HNRNPA2B1 HNRNPC HNRNPDL HNRNPUL1 HSPA8 HSPH1 ICOS ID2 IFI16 IL2RG IRF1 ITGB2 JUN KMT2E KRAS LMBR1 LSP1 LTB MARCKSL1 MATR3 MBD3 MBNL1 MIF MPP7 MT-ATP6 MT-ATP8 MT-CO1 MT-CO2 MT-CO3 MT-ND4 MT-ND4L MT-ND5 MYH9 OAZ1 OST4 PCBP1 PER1 PFN1 PHC3 PM20D2 PPP1CA PRDX6 PRRC2C PSMA2 PSME1 PSME2 PTPRC PTPRCAP RAC2 RACK1 RBM38 RELL1 RNF149 RNF4 RNMT RPL10 RPL13 RPL13A RPL18 RPL19 RPL22 RPL23A RPL24 RPL28 RPL32 RPL35 RPL36AL RPL38 RPL5 RPL7 RPL7A RPL8 RPLP2 RPS14 RPS2 RPS20 RPS21 RPS24 RPS29 RPS3 RPS4X RPS4Y1 RPS8 S100A10 S1PR1 SELL SEPTIN6 SEPTIN9 SERINC1 SFRP5 SHISA5 SIRAL2 SKIL SLC25A43 SLC25A6 SLC29A1 SMAP2 SNRPD2 SOX4 SPOCK2 SSH2 SYTL3 TAF1D TAGLN2 TALDO1 TCF7 TESC TGFB1 TGFBR2 TLE2 TLN1 TMEM127 TMEM258 TMEM59L TMSB10 TNKS2 TOMM7 TPI1 TRA2B TUBB TXNIP UBA52 UBB YIPF5 YPEL3 ZC3H10 ZC3H7A ZEB1 ZFP36 ZFP36L2
Column: jvi.01094-23-s0004.xlsx-tfh_EC_vs_LC-Unnamed_1
Caption: viral rebound or increase in viral load in all four viremia controllers (Fig. 7; **Table S5**)  jvi.01094-23-s0005.xlsxAbsolute CD4 and CD8 T cell counts  Click here for additional data file

Genes (205): AIF1 ALDH1A1 ANXA2 APLP2 APOBEC3A ARHGDIB ASAH1 ATP5MC2 B2M BCL2A1 BRI3 CAMP CAPG CASP1 CAT CCL2 CCL3 CCL4L1 CD163 CD274 CD3D CD3E CD44 CD7 CD83 CDC42 CDKN1A CEBPB CEBPD CFD CFP CIMAP1B CLTA CNPY3 COTL1 COXFA4L3 CPVL CSF3R CST3 CSTA CTSB CTSD CTSH CTSS CXCL10 CXCL3 CXCL8 CYBA CYBB DBI DDIT4 DHRS7 DUSP1 EEF1G EIF3K EIF4A1 ELOA ETS1 ETS2 ETV3 FAM107B FAU FCN1 FGL2 FOS FOSB FTL GABARAP GABARAPL2 GADD45B GLUL GNB2 GNG5 GPX1 GRN HBB HBEGF HERPUD1 HSD17B4 HSPA5 ID2 IER3 IFI16 IFI27 IFI30 IFI6 IFIT2 IFIT3 IL1B IL7R INSIG1 IRF1 ISG15 ITM2B JUN JUNB KLF10 KLF4 LDHA LILRA5 LTB LYZ MCL1 MPEG1 MT-ATP6 MT-CO1 MT-ND4L MT-ND5 MT2A MX1 NFKBIA NPC2 NUDT3 NXPE3 PELI1 PGD PLAAT4 PLBD1 PLEK PM20D2 PMAIP1 PPP1R15A PSAP PSMB10 PSMB8 PSMB9 PSME2 PTPRCAP PTX3 RHOB RNASE6 RNF149 RNF213 RPL10 RPL10A RPL12 RPL13 RPL13A RPL15 RPL18 RPL19 RPL22 RPL24 RPL32 RPL35A RPL37A RPL38 RPL5 RPL6 RPL7A RPL8 RPLP2 RPS12 RPS13 RPS14 RPS16 RPS2 RPS20 RPS21 RPS24 RPS26 RPS29 RPS3A RPS4X RPS7 RPS8 S100A4 S100A6 S100A8 S100A9 SCN2A SERPINA1 SERPINB2 SGK1 SH3BGRL SLC29A1 SMAP2 SOD2 SOX4 STAT1 STK17A TALDO1 THBS1 TKT TMBIM6 TMSB10 TNF TNFAIP3 TNFSF13B TOMM7 TOP1 TPM3 TSPO TXNIP TYROBP UBA52 VCAN VMO1 VSIR WTAP YBX1 ZC3H10 ZFP36 ZNF703 ZYX
Column: jvi.01094-23-s0002.xlsx-cmono_control_vs_noncontrol-Unnamed_1
Caption: viral rebound or increase in viral load in all four viremia controllers (Fig. 7; **Table S5**)  jvi.01094-23-s0005.xlsxAbsolute CD4 and CD8 T cell counts  Click here for additional data file

Genes (205): ACTB AHNAK ALOX5AP ANP32B ANXA5 AP1S2 ARF5 ARL4C ARL6IP4 ATF4 ATP13A2 ATP6AP1 ATP6V1G1 BCAS4 BCL2A1 BHLHE40 BLNK BRK1 BTG2 CALR CAMP CANX CAT CBX6 CCDC186 CCDC50 CCDC88A CCL3 CCL4L1 CD1B CD1C CD38 CD74 CD83 CDH15 CDKN1A CEBPD CFD CLTA COMMD6 COTL1 COX6C COX7C CPVL CSRNP1 CST3 CSTB CTSC CTSD CYB561A3 CYB5A CYRIB DDIT4 DERL3 DUSP5 EGR1 EIF5 ELOVL5 EPHB1 FAM107B FCER1A FCER1G FCN2 FCRLA FGD2 FLT3 FOS FOSB FTH1 FUOM FYB1 GAPDH GLIPR2 GPBAR1 GPX4 GSTP1 GZMB HINT1 HIP1 HNRNPDL HSP90B1 ID2 IFI16 IFI27 IFI30 IFI6 IL10RA IL1B INSIG1 IRF1 IRF7 IRF8 ITM2C JCHAIN JUN JUNB KCNAB2 LAIR1 LAMTOR2 LDHA LGALS3 LGMN LILRA3 LMNA LRRFIP1 MAF1 MANF MED25 MEF2A MGAT4A MGST2 MIF MILR1 MLF2 MS4A6A MS4A7 MX1 NAGA NAPA NCF1 NDUFV3 NFKBIA NGFR NGLY1 NPC2 NUCB2 NUDT8 OAZ1 OLFM1 OSBPL11 PABPC1 PHB1 PICALM PLA2G2D PLAC8 PLBD1 PLD4 PLEK PNOC PPDPF PPIB PPP1CB PPP1R14A PRCP PROS1 PSMB7 PTCRA PTPRCAP PTPRS PVRIG PYCARD RAB31 RAB32 RAB5C RAP1A REL RNASE6 RNPEPL1 RPL37A RPL38 RPL7A RPN1 RPS18 RPS4X RPS5 RPS6KA4 RPS8 S100A10 S100A4 SAMHD1 SCT SDHB SEC11C SELENOK SELL SERTAD1 SLC25A43 SPCS1 SPCS3 SRGN SSR4 STAT1 SURF4 SYNGR2 TAF10 TAMALIN TCF4 TGFBR3 TIGIT TMC4 TNNI2 TPI1 TRAM1 TSPO TUBA1A TUBB2B UNC119 UNC93B1 UPF2 VIM VPS13C WAS WSB1 YIF1B ZFP36L1
Column: jvi.01094-23-s0002.xlsx-mdc_control_vs_noncontrol-Unnamed_1
Caption: viral rebound or increase in viral load in all four viremia controllers (Fig. 7; **Table S5**)  jvi.01094-23-s0005.xlsxAbsolute CD4 and CD8 T cell counts  Click here for additional data file

Genes (74): ATP5MC2 B2M CD69 DNPH1 DUSP1 EEF1B2 EEF1G EIF3G ELOA FOS FOSB GADD45B GCN1 GPR183 HBB HSPA5 IFI27 IFI30 ISCA1 ITGB2 JUN JUNB KIAA0040 KLF2 KLF6 LTB MAP3K8 MS4A1 MT-ND5 NFKBIA NUDT3 PMAIP1 PTGER4 RACK1 RPL13 RPL13A RPL15 RPL18 RPL22 RPL22L1 RPL24 RPL28 RPL35A RPL37A RPL38 RPL5 RPL7A RPLP1 RPS14 RPS16 RPS2 RPS20 RPS21 RPS24 RPS29 RPS3A RPS4X RPS4Y1 RPS7 RPS8 S100A10 S100A4 S100A6 SARAF SCN2A SELL TPT1 TSC22D3 TXNIP TYROBP ZC3H10 ZFP36 ZFP36L1 ZFP36L2
Column: jvi.01094-23-s0002.xlsx-memB_control_vs_noncontrol-Unnamed_1
Caption: viral rebound or increase in viral load in all four viremia controllers (Fig. 7; **Table S5**)  jvi.01094-23-s0005.xlsxAbsolute CD4 and CD8 T cell counts  Click here for additional data file

Genes (52): ATP5MC2 CD37 CD3E CD69 CD74 CD79A CRIP1 DUSP1 EIF3G ELOA FOS GPR183 H1-3 HBB HSPA5 IFI30 JUNB KLF2 LCK MAP3K8 MS4A1 MT-ATP8 MT-CO1 MT-CO2 MT-CO3 MT-ND4 MT-ND4L MT-ND5 RPL13 RPL13A RPL18 RPL22 RPL37A RPL38 RPL5 RPL7A RPS14 RPS2 RPS20 RPS21 RPS24 RPS3 RPS4X RPS4Y1 RPS7 RPS8 S100A6 SCN2A TPT1 TSC22D3 TXNIP ZFP36
Column: jvi.01094-23-s0002.xlsx-naiveB_control_vs_noncontrol-Unnamed_1
Caption: viral rebound or increase in viral load in all four viremia controllers (Fig. 7; **Table S5**)  jvi.01094-23-s0005.xlsxAbsolute CD4 and CD8 T cell counts  Click here for additional data file

Genes (64): ACTB ACTG1 AFAP1L2 ATP5MC2 CAPZB CCL5 CD52 CD69 CD7 CDC42 CST7 DUSP1 EIF3G ELOA FOS GZMA HBB IFI27 IL2RB JUN LAIR1 MT-CO2 MT-CO3 MT-ND4 MT-ND4L MT-ND5 NKG7 NUDT3 OPLAH PFN1 PLAC8 RAC2 RACK1 RPL13 RPL13A RPL18 RPL22 RPL24 RPL32 RPL35A RPL37A RPL38 RPL5 RPL7A RPLP1 RPS13 RPS14 RPS2 RPS20 RPS21 RPS24 RPS29 RPS3A RPS4X RPS4Y1 RPS7 RPS8 SCN2A STMN1 TNFRSF18 TSC22D3 TXNIP UBA52 ZC3H10
Column: jvi.01094-23-s0002.xlsx-nk_control_vs_noncontrol-Unnamed_1
Caption: viral rebound or increase in viral load in all four viremia controllers (Fig. 7; **Table S5**)  jvi.01094-23-s0005.xlsxAbsolute CD4 and CD8 T cell counts  Click here for additional data file

Genes (46): ANXA1 ATP5MC2 CD52 CD69 CD74 COTL1 CRIP1 CTSW DDX3Y DUSP1 EIF3G FOS GZMM HBB ID2 JUN KLF2 KLRB1 KLRD1 LTB MT-ND5 NFKBIA PABPC1 RELL1 RGS9 RPL13 RPL13A RPL37A RPL38 RPL5 RPS18 RPS2 RPS20 RPS24 RPS4X RPS4Y1 RPS8 SCN2A SERPINA1 SLC29A1 TESC TNFAIP3 TSC22D3 TXNIP VIM ZFP36L2
Column: jvi.01094-23-s0002.xlsx-gamma_deltaT_control_vs_noncont-Unnamed_1
Caption: viral rebound or increase in viral load in all four viremia controllers (Fig. 7; **Table S5**)  jvi.01094-23-s0005.xlsxAbsolute CD4 and CD8 T cell counts  Click here for additional data file

Genes (79): ADRB2 AHNAK ANXA2 BHLHE40 BST2 BTG2 CAMK4 CAPG CAPZB CCDC69 CCL4L1 CCL5 CD48 CD52 CD74 CDC42 CLEC2B CNN2 COTL1 CSRNP1 CST7 DDX3Y DDX5 FAM107B FOS GADD45B GZMK GZMM H1-2 H1-4 HBB HNRNPDL HNRNPUL1 HOPX ID2 IL7R ITM2A JUN KLF2 KLRG1 LAPTM5 LTB MT-CO2 MT-CO3 MT-ND5 NFKBIA NR4A2 ORAI1 PABPC1 PDE4B PFN1 PLAAT4 PRF1 RAC2 RGS9 RPL13 RPL37A RPL38 RPS18 RPS2 RPS20 RPS21 RPS29 RPS4X RPS4Y1 RPS8 SCN2A SLC25A43 SLC29A1 TESC THY1 TOB1 TSC22D3 TUBA1A TXNIP UBE2J1 VIM ZFP36 ZFP36L1
Column: jvi.01094-23-s0002.xlsx-term_eff_cd8_control_vs_noncont-Unnamed_1
Caption: viral rebound or increase in viral load in all four viremia controllers (Fig. 7; **Table S5**)  jvi.01094-23-s0005.xlsxAbsolute CD4 and CD8 T cell counts  Click here for additional data file

Genes (40): AHNAK ATP5MC2 CD69 CD74 CRIP1 DDX3Y DUSP1 FOS HBB ID2 IFI27 IFI6 JUN KLF2 LDHA LGALS3 NFKBIA ORAI1 PABPC1 RPL37A RPL5 RPS18 RPS2 RPS20 RPS4X RPS4Y1 RPS8 S100A10 S100A4 SCN2A SLC2A3 TAGLN2 TENT5C TESC TNFAIP3 TOB1 TSC22D3 TSPO TXNIP VIM
Column: jvi.01094-23-s0002.xlsx-th2_control_vs_noncontrol-Unnamed_1
Caption: viral rebound or increase in viral load in all four viremia controllers (Fig. 7; **Table S5**)  jvi.01094-23-s0005.xlsxAbsolute CD4 and CD8 T cell counts  Click here for additional data file

Paper: PMC10688376
